Paper: PMC6724223
Gene lists read by software from the paper's tables and supplementary files (Rummagene). Names were converted to human gene symbols, whatever the organism studied; row order is not kept.

Column: v1.xml-Table_1-Gene
Genes (33): A2ML1 ABCA12 ALDH3B2 BNIPL CERS3 CLIC3 CYP2C18 DSG1 FETUB GJB6 GRHL3 IVL KLK10 KLK12 KRT1 KRT10 KRT16 KRTDAP LYPD3 MUC15 SBSN SCEL SPINK5 SPRR1A SPRR1B SPRR2A SPRR2B SPRR2D SPRR2E SPRR3 SPRR4 SULT2B1 ZNF185

Column: v1.xml-Table_2-Gene
Genes (9): CD44 CDH3 KRT14 KRT17 KRT5 KRT6A KRT6B KRT6C TP63

Column: v1.xml-Table_3-Gene
Genes (11): CEACAM6 CX3CL1 CYP2C18 DSG1 GJB2 MAF MMP13 SBSN SPRR2D SPRR2E SPRR4
